Source: Rummagene, which extracts columns of genes from supplementary tables. Genes are given as human symbols even where the study used another organism, and not in the table's order.

Genes (84): ACTA2 ACTC1 ANGPT1 CCL2 CCL7 CCN2 CCN4 CD40LG CDH1 COL14A1 COL1A1 COL1A2 COL3A1 COL4A1 COL4A3 COL5A1 COL5A2 COL5A3 CSF2 CSF3 CTNNB1 CTSG CTSK CTSV CXCL1 CXCL11 CXCL2 CXCL5 EGF EGFR F13A1 F3 FGA FGF10 FGF2 FGF7 HBEGF HGF IFNG IGF1 IL10 IL1B IL2 IL4 IL6 IL6ST ITGA1 ITGA2 ITGA3 ITGA4 ITGA5 ITGA6 ITGAV ITGB1 ITGB3 ITGB5 ITGB6 MAPK1 MAPK3 MIF MMP1 MMP2 MMP7 MMP9 PDGFA PLAT PLAU PLAUR PLG PTEN PTGS2 RAC1 RHOA SERPINE1 STAT3 TAGLN TGFA TGFB1 TGFBR3 TIMP1 TNF VEGFA VTN WNT5A
Column: 41467_2023_41621_MOESM10_ESM.xlsx-Fig_4i_and_4j-Sample_ID; 41467_2023_41621_MOESM10_ESM.xlsx-Fig_4k-IPF_KRT5_cells; 41467_2023_41621_MOESM10_ESM.xlsx-Fig_4k-Healthy_KRT5_cells
Caption: Source Data

Paper: PMC10533905
